Paper: PMC9205785 (part 2 of 2)
Source: Rummagene, which extracts columns of genes from supplementary tables. Genes are given as human symbols even where the study used another organism, and not in the table's order.

Column: 41591_2022_1789_MOESM4_ESM.xlsx-d_Pro-RTX_and_Pro-TOC-Gene
Caption: tocilizumab failed to induce response (multidrug resistant/refractory, n = 40 for histology, n = 3**2**)  Three-way DEG analysis of patients who were pro-rituximab, pro-tocilizumab or refractory
Genes (1967): A1BG ABHD12 ABHD13 ABHD16A ABHD17A ABRACL ABT1 ACOT13 ACOT7 ACOT8 ACP1 ACTR3C ADA ADCK2 ADI1 ADO ADORA2B ADORA3 ADPRM ADRM1 ADSL AGA AHCY AHSA1 AIF1 AIMP1 AIP AK2 AK6 AKIP1 AKR1A1 ALDH16A1 ALG1 ALG14 ALG2 ALG5 ALG8 ALKBH3 ALKBH7 ALYREF AMZ2 ANAPC10 ANAPC11 ANAPC13 ANAPC15 ANAPC16 ANKRD39 AOAH AP1S1 AP1S2 AP2S1 AP3S1 AP4S1 APEH APEX1 APH1A APH1B APIP APOBEC3B APOBEC3F APOBEC3G APOBEC3H APOO APRT APTX ARF4 ARF5 ARHGAP15 ARL1 ARL14EP ARL3 ARL4C ARL5A ARL6IP4 ARLN ARMC10 ARMC6 ARMCX6 ARPC1A ARPC1B ARPC2 ARPC3 ARPC5L ASB13 ASF1A ASNSD1 ATF7IP2 ATG101 ATG12 ATG3 ATG4A ATG5 ATOX1 ATP5F1A ATP5F1B ATP5F1C ATP5F1D ATP5F1E ATP5IF1 ATP5MC1 ATP5MC2 ATP5MC3 ATP5ME ATP5MF ATP5MG ATP5MJ ATP5MK ATP5PB ATP5PD ATP5PF ATP5PO ATP6V0B ATP6V0E1 ATP6V1D ATP6V1F ATP6V1G1 ATRAID ATXN10 AUP1 AURKAIP1 AVEN B2M B3GALT6 B4GALT4 B9D1 BABAM1 BACC1 BAD BAK1 BANF1 BATF BATF3 BAX BBIP1 BBLN BCAS2 BCCIP BCL2L12 BCL7C BET1 BEX3 BEX4 BFAR BID BLOC1S1 BLOC1S2 BLOC1S4 BLVRA BNIP1 BOLA2 BOLA2-SMG1P6 BOLA2B BOLA3 BORA BORCS5 BRI3 BRI3BP BRK1 BRMS1 BSCL2 BST2 BTF3 BTF3L4 BTG3 BTLA BUD23 BUD31 BZW2 C10orf143 C11orf24 C11orf98 C12orf57 C14orf119 C18orf21 C18orf32 C19orf53 C1D C1GALT1C1 C1QA C1QB C1QBP C1QC C1orf122 C1orf162 C1orf174 C1orf53 C1orf54 C2orf76 C3AR1 C3orf38 C4orf33 C5orf63 C8orf76 CACNA2D4 CACYBP CALHM6 CALM2 CALML4 CAMLG CAMTA1 CAPG CARD16 CASP3 CASP4 CASP6 CBR1 CBX3 CCDC126 CCDC152 CCDC167 CCDC25 CCDC28A CCDC28B CCDC32 CCDC43 CCDC59 CCDC71 CCDC85B CCDC90B CCDC91 CCM2 CCNA2 CCNB1 CCNC CCND2 CCNE1 CCNG1 CCNH CCNQ CCRL2 CCT2 CCT3 CCT4 CCT6A CCT7 CCT8 CCZ1 CD2 CD200R1 CD2BP2 CD33 CD3D CD47 CD52 CD59 CD63 CD69 CD72 CD86 CD8A CD8B CDC123 CDC20 CDC26 CDCA4 CDK4 CDK5 CDKN1A CDKN2A CDKN3 CEACAM21 CENPA CENPH CENPN CENPS CENPW CENPX CEP15 CETN2 CETN3 CFAP68 CFDP1 CGAS CGRRF1 CHAC2 CHCHD1 CHCHD10 CHCHD2 CHCHD4 CHCHD5 CHCHD6 CHCHD7 CHIC2 CHID1 CHLSN CHMP3 CHMP4A CHMP5 CHTF8 CHURC1 CIAO2A CIAO2B CIB1 CIBAR2 CINP CISD1 CISD2 CISD3 CKLF CKS1B CKS2 CLDN14 CLEC10A CLEC2B CLEC4A CLEC9A CLIC1 CLNS1A CLP1 CLPP CLPTM1L CLTA CMC1 CMC2 CMC4 CMTM3 CMTM7 CNIH1 CNIH4 CNOT7 CNP CNPY2 COA1 COA3 COA4 COA5 COA6 COG3 COIL COMMD1 COMMD10 COMMD3 COMMD3-BMI1 COMMD4 COMMD5 COMMD6 COMMD7 COMMD8 COMMD9 COPB1 COPE COPS3 COPS4 COPS5 COPS6 COPS9 COPZ1 COQ2 COQ5 CORO1B COX14 COX16 COX17 COX18 COX20 COX4I1 COX5A COX5B COX6A1 COX6B1 COX6C COX7A2 COX7A2L COX7B COX7C COX8A COXFA4 CPT2 CPVL CRADD CREBL2 CREG1 CRELD2 CREM CRIP1 CRIPT CRLS1 CRTAM CRYBB1 CRYL1 CSKMT CST3 CTNNBL1 CTSC CTSH CTSZ CTU1 CTU2 CUEDC2 CUL3 CUTA CUTC CWC15 CXCR3 CYB561D2 CYBA CYC1 CYCS CYTH2 DAD1 DAP3 DBF4 DBI DCPH1 DCPS DCTN6 DCTPP1 DCUN1D5 DDRGK1 DDT DDX18 DDX28 DDX49 DECR1 DEF8 DEFB1 DEPDC1B DERA DERL1 DERL2 DGCR6L DGUOK DHRS4 DHRS4L2 DHRS7 DHRSX DIABLO DMAC1 DNAAF2 DNAJA1 DNAJB11 DNAJC1 DNAJC15 DNAJC19 DNAJC25-GNG10 DNAJC5B DNAJC7 DNAJC8 DNAJC9 DNASE2 DNLZ DNPH1 DOK2 DPCD DPH3 DPH5 DPM1 DPM3 DPP7 DPY30 DRAM2 DRAP1 DRG1 DTD2 DTNB DTNBP1 DTWD1 DTYMK DUSP11 DUSP12 DUSP23 DUSP3 DUT DYM DYNLL1 DYNLT1 DYNLT2B DYRK4 E2F5 E2F6 EAF2 EBAG9 EBP ECI1 EDEM2 EDF1 EEF1A1 EEF1AKMT1 EEF1AKMT4 EEF1B2 EEF1D EEF1E1 EEF1G EEF2KMT EFCAB11 EI24 EID2 EIF2A EIF2AK4 EIF2B2 EIF2B3 EIF2S1 EIF2S2 EIF3E EIF3F EIF3H EIF3I EIF3J EIF3K EIF3L EIF3M EIF4A1 EIF4A3 EIF4E2 EIF4EBP1 EIF5A EIF6 EIPR1 ELAC1 ELMOD2 ELOB ELOC ELOF1 ELOVL3 ELP5 ELP6 EMC10 EMC2 EMC4 EMC6 EMC7 EMC8 EMC9 EMG1 EMID1 EMP3 ENAM ENDOG ENSA ENY2 ERCC8 ERGIC2 ERGIC3 ERH ERP29 ETFA ETHE1 ETV2 EVA1B EVI2A EXOSC1 EXOSC3 EXOSC4 EXOSC5 EXOSC9 FAABTP FAAP20 FAHD1 FAM162A FAM204A FAM229B FAM241B FAM32A FAM89B FARS2 FASLG FAU FBXL15 FBXO22 FBXO25 FBXO33 FBXO4 FBXO5 FBXW5 FCER1G FCGR1A FCGR2B FCGRT FDX1 FDX2 FEN1 FGFR1OP2 FIBP FIS1 FKBP11 FKBP2 FKBP3 FKBPL FLAD1 FRG1 FSAF1 FTCDNL1 FTH1 FTL FUCA2 FUNDC1 FUNDC2 FUOM FXN FXYD2 FZD2 FZD3 GABARAP GADD45G GADD45GIP1 GALK1 GALK2 GBGT1 GDE1 GDI2 GDPD1 GEMIN2 GEMIN7 GFER GFUS GGCT GGCX GGH GGPS1 GHITM GIMAP2 GLA GLIPR1 GLMP GLO1 GLRX GLRX2 GLRX3 GMFG GNA15 GNAI3 GNG10 GNG5 GNGT2 GNL2 GNPTG GOLGA5 GOLT1B GON7 GPANK1 GPN1 GPN3 GPR132 GPR155 GPR160 GPR183 GPR34 GPR65 GPR85 GRSF1 GSDMD GSTK1 GSTO1 GSTP1 GSTZ1 GTF2A2 GTF2B GTF2E2 GTF2F2 GTF2H5 GTF3A GTF3C6 GTPBP8 GTSF1 GUK1 GYG1 GZMA GZMB GZMK HADHB HAT1 HAUS1 HAUS4 HAX1 HCCS HCST HDAC2 HDDC2 HDDC3 HDHD2 HDIP1 HEATR5A HEMK1 HENMT1 HEXA HEXB HIGD1A HIGD2A HIKESHI HINT1 HINT2 HLA-DMA HLA-DMB HLA-DPA1 HLA-DPB1 HLA-DQA1 HLA-DQB1 HLA-DRA HLA-DRB1 HM13 HMBS HMGB1 HMGB3 HMGN1 HMGN3 HMGN4 HMOX2 HNMT HNRNPC HOXB2 HOXB6 HPF1 HPRT1 HPSE HSBP1 HSCB HSD17B10 HSD17B11 HSD17B14 HSP90AA1 HSPA8 HSPE1 HSPH1 HTATIP2 HTRA2 HYLS1 IAH1 ID2 IDH2 IDI1 IER3IP1 IFI27 IFI27L1 IFI27L2 IFNAR2 IFT22 IFT25 IFT43 IFT52 IGBP1 IKBIP IL10 IL10RB IL12RB1 IL18 IL21R IL7 ILF2 IMMP1L IMP3 IMP4 IMPDH2 ING2 INIP INSIG1 IPO11 IRF8 ISCA2 ISCU ISG20 ISOC2 ITFG1 ITGAE ITGB3BP ITLN1 ITPA JAGN1 JCHAIN JKAMP JMJD4 JOSD2 JSRP1 JTB KBTBD3 KDELR1 KGD4 KIAA1143 KIAA2013 KIFC1 KLHDC3 KLRB1 KLRC1 KPNA2 KRCC1 KRTCAP2 KTI12 LAGE3 LAMP5 LAMTOR1 LAMTOR2 LAMTOR3 LAMTOR4 LAMTOR5 LARP7 LCMT1 LDHB LENG1 LEPROTL1 LGALS1 LGALS2 LILRA4 LIME1 LLPH LMAN2 LPAR6 LPXN LRR1 LRRC28 LSM1 LSM10 LSM12 LSM2 LSM3 LSM4 LSM5 LSM6 LSM7 LSM8 LST1 LTAP1 LXN LY86 LY96 LYPLA1 LYRM2 LYRM4 LYSET LYSMD2 MAD2L1 MAD2L1BP MAD2L2 MAGOH MAGOHB MAIP1 MALSU1 MANF MAP2K2 MAP3K13 MAPKAP1 MAPRE1 MARCKS MAZ MCEE MCOLN1 MCRIP1 MCRIP2 MCTS1 MCUB MCUR1 MDFIC MDP1 MEA1 MEAF6 MED10 MED11 MED18 MED21 MED28 MED31 MED7 MED8 MEMO1 MESD METRN METRNL METTL18 METTL23 METTL26 METTL5 METTL9 MFF MFSD1 MFSD11 MGAT2 MGME1 MGST2 MGST3 MIEN1 MIF MIF4GD MIS18A MITD1 MIX23 MKKS MLEC MLST8 MMAB MMADHC MORN2 MPC1 MPC2 MPDU1 MPG MPHOSPH6 MPLKIP MPND MPV17 MR1 MRGBP MRM2 MRPL1 MRPL11 MRPL12 MRPL13 MRPL14 MRPL15 MRPL17 MRPL18 MRPL19 MRPL20 MRPL21 MRPL22 MRPL23 MRPL24 MRPL27 MRPL28 MRPL3 MRPL30 MRPL32 MRPL33 MRPL34 MRPL35 MRPL36 MRPL37 MRPL39 MRPL40 MRPL41 MRPL42 MRPL43 MRPL45 MRPL46 MRPL47 MRPL48 MRPL50 MRPL51 MRPL52 MRPL53 MRPL54 MRPL55 MRPL57 MRPL58 MRPS11 MRPS12 MRPS14 MRPS15 MRPS16 MRPS17 MRPS18A MRPS18B MRPS18C MRPS21 MRPS22 MRPS23 MRPS24 MRPS28 MRPS30 MRPS33 MRPS34 MRPS35 MRPS7 MS4A4A MS4A6A MS4A7 MTCH2 MTDH MTFP1 MTHFD2 MTIF3 MTLN MTX2 MVB12A MYBL2 MYCBP MYDGF MYL11 MYL12A MYL12B MYL6 MYL6B MZT1 MZT2A MZT2B NAA10 NAA20 NAA38 NABP2 NACA NAGK NANS NAT1 NAXE NBDY NCK1 NDC80 NDST2 NDUFA1 NDUFA11 NDUFA12 NDUFA13 NDUFA2 NDUFA3 NDUFA5 NDUFA6 NDUFA7 NDUFA8 NDUFA9 NDUFAB1 NDUFAF1 NDUFAF2 NDUFAF3 NDUFAF4 NDUFAF6 NDUFAF8 NDUFB1 NDUFB10 NDUFB11 NDUFB2 NDUFB3 NDUFB4 NDUFB5 NDUFB6 NDUFB7 NDUFB8 NDUFB9 NDUFC1 NDUFC2 NDUFS3 NDUFS4 NDUFS5 NDUFS6 NDUFS7 NDUFS8 NDUFV2 NDUFV3 NECAP2 NEDD8 NEDD8-MDP1 NENF NEU1 NFKBIA NFKBIB NFKBIE NFU1 NGLY1 NGRN NHLRC4 NHP2 NICOL1 NIF3L1 NIFK NIPA2 NIPSNAP2 NIPSNAP3A NKAPD1 NKIRAS1 NME1 NME1-NME2 NME2 NME3 NME4 NME7 NMRK1 NMT1 NNMT NOL12 NOL7 NOP10 NOP16 NOP58 NOSIP NPC2 NPM1 NPM3 NR1H3 NRL NSA2 NSL1 NSMCE1 NSMCE2 NT5C NTAN1 NTAQ1 NTMT1 NTPCR NUBP1 NUDCD2 NUDT1 NUDT14 NUDT16 NUDT18 NUDT2 NUDT21 NUDT22 NUDT5 NUP37 NUP88 NUS1 NUTF2 NXT1 OARD1 OAZ1 OAZ3 OGFOD2 OGFOD3 OLA1 OMG OPN3 ORAI1 ORAI3 ORC3 ORMDL2 OST4 OSTC OSTF1 OTUB1 OVCA2 OXLD1 OXNAD1 OXSM P2RX4 P2RY6 PAIP1 PAIP2 PAK1IP1 PAM16 PANK2 PAPOLA PARD6A PARK7 PARL PARPBP PAXX PBDC1 PBK PCBD1 PCCB PCGF6 PCLAF PCMT1 PCNA PDCD1 PDCD2 PDCD5 PDCD6 PDCL3 PDE6B PDE6D PDF PDHB PDXK PDXP PDZD11 PEDS1 PEPD PET100 PEX2 PFDN2 PFDN4 PFDN5 PFDN6 PFN1 PGF PGLS PGP PGPEP1 PHAX PHB1 PHB2 PHF20 PHF23 PHF5A PHPT1 PIGBOS1 PIGF PIGP PIGX PIN1 PIN4 PKHD1L1 PLAC9 PLB1 PLD4 PLEKHJ1 PLEKHO1 PLGRKT PMF1 PMFBP1 PMVK PNO1 POLD4 POLE4 POLR1C POLR1D POLR1H POLR2F POLR2G POLR2H POLR2I POLR2J POLR2K POLR2L POLR3D POLR3GL POLR3H POMC POMP POP4 POP5 POP7 PPA1 PPA2 PPCS PPIA PPIB PPIC PPIE PPIH PPIL1 PPM1N PPP1CA PPP1CC PPP1R14B PPP1R2 PPP1R7 PPP2R3C PPP2R5C PRADC1 PRDX1 PRDX3 PRDX4 PRDX5 PREB PRELID1 PRELID3B PRKAG1 PRMT1 PRMT6 PRPF18 PSENEN PSMA1 PSMA2 PSMA3 PSMA4 PSMA5 PSMA6 PSMA7 PSMB1 PSMB10 PSMB2 PSMB3 PSMB4 PSMB5 PSMB6 PSMB7 PSMB8 PSMB9 PSMC1 PSMC2 PSMC3 PSMC4 PSMD10 PSMD11 PSMD13 PSMD14 PSMD4 PSMD6 PSMD7 PSMD8 PSMD9 PSME1 PSME2 PSMG1 PSMG2 PSMG3 PSMG4 PTGES2 PTGES3 PTP4A2 PTPA PTPMT1 PTPN2 PTPRCAP PTRH1 PTRH2 PTRHD1 PTS PTTG1 PUDP PUS3 PVRIG PYCARD PYM1 PYURF R3HCC1 RAB11A RAB13 RAB1A RAB20 RAB32 RAB3IP RAB4A RAB5IF RAB9A RABAC1 RABEPK RABIF RACK1 RAD1 RAD51AP1 RAD51C RALY RAMAC RAN RANBP1 RANGRF RAP1A RAP2B RBBP8 RBM34 RBM4 RBM7 RBM8A RBMX2 RBX1 RCC1 RDH14 REEP5 RELB RER1 REX1BD REXO4 RFC2 RFK RFT1 RGS10 RHEB RHNO1 RIDA RILP RIOK2 RIOX1 RIPK2 RNASE6 RNASEH2B RNASEH2C RNASEK RNF113A RNF114 RNF130 RNF135 RNF141 RNF170 RNF181 RNF5 RNF7 ROMO1 RP9 RPA2 RPA3 RPAIN RPAP3 RPF1 RPF2 RPL10 RPL10A RPL11 RPL12 RPL13 RPL13A RPL14 RPL15 RPL17 RPL17-C18orf32 RPL18 RPL18A RPL19 RPL21 RPL22 RPL22L1 RPL23 RPL23A RPL24 RPL26 RPL26L1 RPL27 RPL27A RPL28 RPL29 RPL3 RPL30 RPL31 RPL32 RPL34 RPL35 RPL35A RPL36 RPL36A RPL36AL RPL37 RPL37A RPL38 RPL39 RPL39L RPL4 RPL41 RPL5 RPL6 RPL7 RPL7A RPL8 RPL9 RPLP0 RPLP1 RPLP2 RPN1 RPN2 RPP14 RPP21 RPP25L RPP30 RPP38 RPP40 RPS10 RPS10-NUDT3 RPS11 RPS12 RPS13 RPS14 RPS15 RPS15A RPS16 RPS17 RPS18 RPS19 RPS19BP1 RPS2 RPS20 RPS21 RPS23 RPS24 RPS25 RPS27 RPS27A RPS27L RPS28 RPS29 RPS3 RPS3A RPS4X RPS5 RPS6 RPS7 RPS8 RPS9 RPSA RRM2 RRP36 RRP7A RSBN1 RSL24D1 RSRC1 RTCA RTN4IP1 RTP4 RTRAF RUVBL2 RWDD1 RWDD2B RWDD3 RWDD4 RXYLT1 S100A13 S100A4 S100A6 SAAL1 SAC3D1 SAE1 SAMSN1 SAP18 SAP30L SAR1B SARAF SARNP SAT1 SAYSD1 SCAND1 SCFD1 SCNM1 SCP2 SDCCAG8 SDF2 SDF2L1 SDHAF1 SDHAF2 SDHAF3 SDHB SDHC SDHD SDSL SEC11A SEC11C SEC13 SEC22A SEC23B SEC61B SEC61G SELENOF SELENOH SELENOK SELENOM SELENOP SELENOS SELENOT SELENOW SEM1 SENP3 SEPHS2 SERF1B SERF2 SERP1 SERPINB6 SERPINF1 SERPINF2 SERTAD1 SERTAD3 SF3B5 SF3B6 SFR1 SFT2D1 SFT2D3 SH2D1A SH3BGRL SHLD1 SIGIRR SIKE1 SIL1 SIRAL1 SIT1 SIVA1 SKA2 SKAP1 SKIC8 SKP1 SLBP SLC15A3 SLC25A19 SLC25A26 SLC25A3 SLC25A5 SLC25A53 SLC25A6 SLC30A5 SLC33A2 SLC35B1 SLC35B3 SLC35D2 SLC39A1 SLC39A11 SLC39A3 SLC39A4 SLC52A2 SLC61A1 SLC7A7 SLC9A9 SLIRP SLX1A SLX9 SMAP1 SMCO4 SMDT1 SMIM10L1 SMIM12 SMIM14 SMIM19 SMIM20 SMIM26 SMIM29 SMIM30 SMIM7 SMPD2 SMUG1 SMYD2 SMYD3 SNAP29 SNAPC5 SNAPIN SNF8 SNRNP25 SNRNP27 SNRNP40 SNRPB SNRPB2 SNRPC SNRPD1 SNRPD2 SNRPD3 SNRPE SNRPF SNRPG SNRPN SNU13 SNX11 SNX17 SNX2 SNX24 SNX3 SNX5 SNX6 SNX8 SOCS1 SOCS3 SOD1 SPA17 SPAG7 SPATA24 SPCS1 SPCS2 SPCS3 SPG21 SPIN2B SPINT2 SPRING1 SPTSSA SQOR SRA1 SRD5A3 SREK1IP1 SRI SRM SRP14 SRP19 SRP72 SRP9 SRPRB SRSF3 SRSF7 SRSF9 SS18L2 SSBP1 SSNA1 SSR2 SSR3 SSR4 SSU72 STARD3NL STK16 STK17B STMN1 STMP1 STOML2 STRAP STX10 STX18 STX8 STYXL1 SUB1 SUGT1 SUMO1 SUMO2 SUMO3 SUPT4H1 SURF1 SUSD1 SVBP SVIP SWSAP1 SYNGR2 SYNJ2BP-COX16 SYS1 TACO1 TADA3 TAF10 TAF11 TAF12 TAF13 TAF9 TASL TATDN1 TBC1D7 TBCA TBCB TBPL1 TCEAL1 TCEAL8 TDRD9 TEFM TEN1 TEX264 TEX30 TFDP1 TFPT THAP1 THAP11 THAP7 THG1L THOC6 THOC7 TIGIT TIMCC TIMM10 TIMM10B TIMM13 TIMM17A TIMM17B TIMM23 TIMM8A TIMM8B TIMM9 TIMMDC1 TINF2 TIPE2 TIPRL TLCD1 TLR7 TM2D1 TM2D2 TMA16 TMA7 TMBIM4 TMCO1 TMED1 TMED10 TMED2 TMED3 TMED9 TMEM101 TMEM107 TMEM11 TMEM123 TMEM126A TMEM126B TMEM134 TMEM141 TMEM147 TMEM14A TMEM14B TMEM14C TMEM150A TMEM160 TMEM163 TMEM167A TMEM176A TMEM176B TMEM179B TMEM18 TMEM183A TMEM203 TMEM205 TMEM208 TMEM216 TMEM218 TMEM219 TMEM220 TMEM223 TMEM230 TMEM238 TMEM242 TMEM243 TMEM256 TMEM258 TMEM35B TMEM42 TMEM50A TMEM53 TMEM59 TMEM60 TMEM70 TMEM9B TMSB10 TMSB4X TMX2 TNF TNFRSF17 TNFRSF4 TNFRSF6B TNFSF12-TNFSF13 TNIP2 TOMM20 TOMM22 TOMM5 TOMM6 TOMM7 TOR1A TOR3A TP53RK TPK1 TPMT TPRKB TPST2 TPT1 TRA2B TRADD TRAM1 TRAPPC1 TRAPPC2B TRAPPC2L TRAPPC3 TRAPPC4 TRAPPC5 TRIAP1 TRIP4 TRIR TRMO TRMT10C TRMT112 TRNAU1AP TRPV2 TSEN15 TSFM TSG101 TSLIG1 TSPAN17 TSPAN31 TSPAN33 TSPO TSR3 TSSC4 TTC9C TUBA1B TUFM TUSC2 TWF2 TXN TXN2 TXNDC12 TXNDC15 TXNDC17 TXNDC9 TXNL1 TXNL4A TYMS TYROBP TYW3 UBA52 UBAC1 UBAC2 UBE2A UBE2C UBE2D2 UBE2D3 UBE2E1 UBE2F UBE2J1 UBE2L3 UBE2L6 UBE2N UBE2Q2 UBE2S UBE2T UBE2V2 UBE2W UBIAD1 UBL5 UBXN1 UBXN8 UCHL3 UFC1 UFD1 UFSP1 UMAD1 UMPS UNC50 UPRT UQCC2 UQCC3 UQCC4 UQCC5 UQCR10 UQCR11 UQCRB UQCRC1 UQCRFS1 UQCRH UQCRQ UROD UROS USE1 USP16 UTP11 UTP18 UXT VAMP5 VAMP7 VAMP8 VBP1 VCF2 VDAC3 VKORC1 VMA12 VMA21 VMA22 VOPP1 VPS25 VPS29 VRK1 VSIG4 VTI1B WASHC3 WDR25 WDR41 WDR53 WDR70 WDR83OS WRAP53 WSB2 WTAP XBP1 XCL1 XCL2 XCR1 XRCC4 XRCC5 XRRA1 XTBD1 YAF2 YARS2 YBEY YBX1 YDJC YEATS4 YIF1A YIF1B YIPF1 YIPF4 YPEL5 YRDC YTHDF2 ZBTB2 ZC3H15 ZCCHC10 ZCCHC17 ZCCHC9 ZCRB1 ZDHHC12 ZDHHC16 ZDHHC24 ZDHHC4 ZFAND2A ZFAND2B ZMAT5 ZMYND19 ZNF101 ZNF195 ZNF222 ZNF226 ZNF277 ZNF28 ZNF32 ZNF35 ZNF480 ZNF511 ZNF524 ZNF555 ZNF557 ZNF576 ZNF581 ZNF585A ZNF593 ZNF626 ZNF672 ZNF688 ZNF689 ZNF706 ZNF761 ZNF775 ZNF780A ZNF780B ZNF787 ZNF85 ZNG1B ZNHIT1 ZNHIT2 ZNHIT3 ZNRF2 ZPR1 ZSWIM7 ZWINT
